Source: Rummagene, which extracts columns of genes from supplementary tables. Genes are given as human symbols even where the study used another organism, and not in the table's order.

Genes (49): ADAM28 AGR2 AKR1B10 ANKRD49 ANXA10 ARL14 ATP4A ATP4B CA2 CA9 CAPN9 CASP10 CCKBR CDC42EP1 CLDN18 CNN1 CSF2 CTSE DGKD EPS8L3 ERN2 FUT1 GALNT3 GATA6 GCNT1 GKN1 GPX2 IGFBP2 KCNQ1 KLK11 LIPF LSR MAFK MST1R MUC1 MUC5AC MUC6 NQO1 PGC PIK3C2G PSCA RECQL5 S100P SLC4A2 SST SULT1C2 TFF1 TFF2 TSPAN8
Column: 12964_2019_465_MOESM1_ESM.docx-0-Gene_Name
Caption: datasets were consulted and cross-referenced to define a final list of putative stomach-specific genes: **1**  Additional file 1: Table S1. List of stomach-specific genes analysed and their association with cell survival/apoptosis and GC

Paper: PMC6878717
